Paper: PMC8403427
Source: Rummagene, which extracts columns of genes from supplementary tables. Genes are given as human symbols even where the study used another organism, and not in the table's order.

Column: 13287_2021_2555_MOESM2_ESM.docx-0-Gene_name
Caption: analysis. The sequences of the primers for off-target sites were listed in Additional file **2**  Additional file 2: Table S1. The sequences of the primers for off-target sites
Genes (18): BLTP2, CFAP45, DSP, FCHSD1, FLOT1, GTF2E2, HGS, HHLA1, MYO15A, PRAG1, ROBO4, SACK1E, SPTB, TNNC1, TP53I3, TYK2, UBE2J1, WNT11
